Paper: PMC10684748
Source: Rummagene, which extracts columns of genes from supplementary tables. Genes are given as human symbols even where the study used another organism, and not in the table's order.

Column: Data_Sheet_1.docx-1-Gene_symbol
Caption: Van Soest et al. (17). The diet formula and nutrient compositions were detailed in **Supplementary Table 1**  Click here for additional data file
Genes (38): ACTA1 ACTA2 ATP6V0E2 ATP6V1F ATP6V1G2 BCAT1 C3 CD14 CGA COX5A FSHB HESX1 KGD4 LHB LHX3 MRPS25 MYL6 MYL9 NDUFA12 NDUFA13 NDUFB7 NDUFS5 POMC PRL PROP1 RPL10 RPL13A RPL17 RPS10 RPS15 RPS16 SDHB SLC35B4 SLC37A2 SLC38A1 SLC38A4 TAP1 TUBB
